Paper: PMC12066244 (part 7 of 11)
Gene lists read by software from the paper's tables and supplementary files (Rummagene). Names were converted to human gene symbols, whatever the organism studied; row order is not kept.

Column: FSN3-13-e70239-s001.xlsx-2-Unnamed_238
Genes (33): ABCB11, CA2, CELA2A, CFD, CTRB1, CXCR4, DHRS7C, DNMT1, GBA2, GCGR, HECTD4, LRTOMT, LYPLAL1, MPO, NAA30, NFYC, PRPF19, PRSS36, RHOBTB2, RIOK1, RNASE3, RPL23A, RRAD, RSPO3, SCD, SLC1A3, TACR2, TAS2R13, TES, TFAM, TIFA, TMPRSS9, ZCCHC9

Column: FSN3-13-e70239-s001.xlsx-2-Unnamed_239
Genes (33): ANK2, ATP8A2, CEL, CLCNKB, CLEC2B, COMP, CPA1, CTRB1, EDN1, FOXE3, GIN1, GLUL, HABP2, HCRT, JAK3, LIPF, MASP2, MRPS18A, NAT1, P4HB, PCDHGC4, PCSK1, PDGFRA, PLAT, PLK1, PPARGC1B, PPP4C, SIGLEC7, SLC27A1, SLC47A2, SPRY2, ST14, STOML2

Column: FSN3-13-e70239-s001.xlsx-2-Unnamed_240
Genes (33): ACTA1, ADCY5, ADRA2C, APAF1, ARL14, C8A, CTSG, CYP4A11, FABP2, FOXD4, GALR1, GCDH, GNPDA2, IMPA1, ING1, KLK13, LBH, MARK2, MBOAT2, METAP1D, MT-ND2, POLE2, POR, PPM1N, PPP2CB, PSMA3, RPS16, SLC11A2, SLC26A5, SLC7A10, TBX2, TMPRSS3, TNKS2

Column: FSN3-13-e70239-s001.xlsx-2-Unnamed_241
Genes (33): ADAMTS13, CLPS, CXCL5, EIF2AK3, FGF18, GDPD5, GMDS, GPR151, HSPA12B, LCLAT1, LYZ, MCHR1, MCM6, MOG, MTHFD2L, NDUFS3, OTC, P2RY12, PCOLCE2, PLA2G5, POLR1H, PRDM10, QPRT, RHOU, RIPK1, SIX6, SOD3, SSX1, STX8, TOP1, TPSAB1, TRIM71, UPP1

Column: FSN3-13-e70239-s001.xlsx-2-Unnamed_242
Genes (32): ADCY9, AFG2A, ALDH1A3, ATM, CBR4, CCL20, CDT1, CHRNA3, CPT1A, CTSG, DOLPP1, HOXA4, HTR6, INSR, LPL, MASP2, MMUT, MT-ND4, MYO6, NME7, OSBPL5, PCDHA1, RAB5A, RHOB, SH3RF3, SLC25A4, SLC29A2, SLC6A2, SLC9A5, SRMS, TMPRSS12, ZNF557

Column: FSN3-13-e70239-s001.xlsx-2-Unnamed_243
Genes (33): ACOX3, ARSA, CAPS2, CORO2B, CXCL8, CXCR3, DBN1, DHFR, EIF3A, F3, GZMA, HMGCL, HPS3, IL4, KRABD2, MAP3K11, MMP14, MMP2, MT-ND2, POLD1, PPARGC1B, PRSS54, PRSS55, PSMD1, RNASE3, RPL3L, RRAGA, SCAP, SCCPDH, SLC23A3, SREBF1, TMPRSS9, ZNF705B

Column: FSN3-13-e70239-s001.xlsx-2-Unnamed_244
Genes (33): ACACB, ACOT7, ADIPOR1, ATG101, BAG3, CPA1, CTRL, EEA1, ERAS, FABP9, FLT3, FN1, GSTM1, GZMB, H3-4, HBG1, MAPK10, NAALADL1, NSUN6, OGT, PA2G4, PLAT, POLA1, POLR2I, RAB4A, RXFP3, SLC26A2, SLC6A3, TMPRSS2, TMPRSS5, TNNT1, TXNDC8, WDR31

Column: FSN3-13-e70239-s001.xlsx-2-Unnamed_245
Genes (32): ACOX1, ACSM5, ACSS2, ACTC1, ADAT2, ADCY5, BAG4, CA12, CPSF2, CX3CR1, DIRAS1, F2, F7, FH, HNRNPU, KLK15, LCN1, MLNR, MT-CO1, NDUFS3, NTSR1, OTUB2, PLS3, PPCDC, PRSS1, PYY, RAC3, RANBP2, RHOBTB3, TMED10, TPSAB1, UQCRFS1

Column: FSN3-13-e70239-s001.xlsx-2-Unnamed_246
Genes (31): ACSS2, ACVR2A, AR, ARL4D, CBR4, CYP2R1, CYP4A11, F10, FXN, IL36R, JAK3, KLK12, LGSN, MANBA, MIOX, MMAB, MRPL2, NENF, NMB, PLG, SLC11A2, SMAD2, STEAP4, TAAR8, TAS2R14, TESC, TNF, TNFRSF10D, TOP1, TRIM43, ZNF525

Column: FSN3-13-e70239-s001.xlsx-2-Unnamed_247
Genes (32): ACTA1, ADORA3, ADRA2A, ATG12, ATP5MC2, BBS4, CDYL, CNNM2, CYP3A5, DGKZ, FBXL17, GALK2, GATM, HPR, KLHL9, LIPA, LTF, MIOS, NFYB, PEX11A, PIM3, PLA2G5, PNP, PPEF1, PRDM10, PTPN1, SLC35D3, TMPRSS11B, TTC28, TTC4, TUFM, ZDHHC5

Column: FSN3-13-e70239-s001.xlsx-2-Unnamed_248
Genes (33): ADH5, ALKBH1, AMPD2, ANXA7, CACNB4, CXCL8, CXCL9, CYP20A1, CYP46A1, ERN1, GPR83, HMGCL, HRH2, KCNC4, LMNB1, MAPK1, MCAT, NGB, OAS2, PCDHA4, PON1, PRDX3, QSOX2, RBP2, RHOG, RPL8, RPS16, SDS, SOAT1, SST, TAS2R41, TMPRSS11A, ZNF827

Column: FSN3-13-e70239-s001.xlsx-2-Unnamed_249
Genes (32): ARL11, CCS, CD4, CTRL, CYP2A7, DRD4, EXOC7, GALR1, HERC1, HSPA14, IGF1, ITGB6, KLK2, LDHA, LPL, LSG1, MED7, NDUFAF3, PGM3, PMCH, PPARG, PRDM10, PRSS33, PSKH2, RAD52, RAD54L2, RORB, RPS17, STAT3, SULT2A1, TTC31, TUBA3D

Column: FSN3-13-e70239-s001.xlsx-2-Unnamed_250
Genes (32): BRS3, CA12, CA14, CDYL, CHKB, CS, CYP4X1, DUSP3, FABP2, FOXN2, FOXS1, GPR21, LSM5, MAP3K5, MASP1, MN1, MT-ATP8, MUSK, PLAU, PPID, PRKCG, PRLHR, PRSS48, REV3L, RGS6, RHBDL2, SHMT1, SOAT1, SREBF1, TYRO3, UBE4B, ZNG1F

Column: FSN3-13-e70239-s001.xlsx-2-Unnamed_251
Genes (32): ACACB, ADCY2, APP, CCNA2, CD69, DCTN5, EHHADH, FOXA3, GPI, GPX1, HTR2C, ITGA2, ITGB7, LCLAT1, MCHR1, MED27, MIPEP, PARVA, PPA1, PPARGC1A, PRDM10, PRSS33, PRSS36, PRSS8, PTS, RCVRN, SI, SLC9A6, TASP1, TTLL8, TUFM, WDR5B

Column: FSN3-13-e70239-s001.xlsx-2-Unnamed_252
Genes (31): ACOT1, ACOX1, ACOX3, ADAT2, ALOX5, B2M, CACNB3, CD40LG, CDK1, CHRM5, CORIN, FBH1, GK5, GLIPR2, GSC, HHEX, HTR1E, KDR, KLRG2, MSC, NR1H4, OPN3, P4HB, PRDM10, PRSS12, RAD51B, RASD1, SLC25A6, ST14, STX2, UGT2A1

Column: FSN3-13-e70239-s001.xlsx-2-Unnamed_253
Genes (30): ATP5PO, ATP7B, CHP2, CMAS, CRABP1, CYP27A1, DBT, DECR1, DENND10, DPYD, EDN1, ERO1A, FAAH, FOSL2, GANC, GSTZ1, HTR2B, LEP, MMP9, NR2F1, P3H2, PCDHA8, PLAT, PRSS37, RBP2, RELA, TMPRSS12, TRDMT1, TRIB3, ZBTB2

Column: FSN3-13-e70239-s001.xlsx-2-Unnamed_254
Genes (30): ADAM7, ADAP2, ANGPTL4, ATP2B3, CAPG, CDC42EP1, CFD, CLEC18B, CTSF, CYP2F1, FCN3, GNAQ, GNL1, GZMA, HOXD8, HTR1A, IKBKB, ITGB5, KDM6B, KLK7, LMNA, MAPK11, NR1H2, PTGDR, RGS18, RPS18, TMPRSS3, TPST1, TRIM15, YBX2

Column: FSN3-13-e70239-s001.xlsx-2-Unnamed_255
Genes (30): ATP5MC3, CDK2, CERS5, DECR1, DPYD, EIF2AK4, F12, F7, F8, FGF10, GPC5, GPRC6A, HAS1, MAPK11, MAZ, MED18, NME4, NPAS3, NPC1, PLGLB2, PPCDC, PPIG, PPP4C, PRSS8, ROCK2, SGO2, STARD4, TPSAB1, TYRO3, WDFY2

Column: FSN3-13-e70239-s001.xlsx-2-Unnamed_256
Genes (30): ACY1, AGRN, ALDH18A1, ALDH5A1, BHMT, BTG3, CCNF, CEBPB, CEBPE, CFL2, CKB, CKS1B, ERBB2, GIN1, GLUL, GPT2, GUSB, HAL, ITGAM, ITGB7, MAT2B, MCHR1, NRAS, PCDHGC5, PDE6H, PFKFB4, SLC6A16, SPICE1, TERT, TRIB1

Column: FSN3-13-e70239-s001.xlsx-2-Unnamed_257
Genes (29): ACSM3, ADORA2A, ARL4D, AVP, CASP6, CCNYL1, CTRB1, CTRB2, EEIG2, ETFDH, FOXB2, GAD1, GRIN2C, HSD17B4, KAT8, KLK2, MAP3K1, MLN, MMP9, PDCD6, PPP2CB, PRSS21, PSMD4, RAB8B, RFK, SCAND3, SLC22A4, TNS1, TRIB3

Column: FSN3-13-e70239-s001.xlsx-2-Unnamed_258
Genes (30): ABL2, B4GALNT2, CAMK1G, CD44, CPT2, CYP11B1, EPHA6, F2, GALNS, GLUL, HPR, IRAK3, KLKB1, MANBA, MCHR2, MGAM, NAAA, PRSS38, SCD, SCPEP1, SLC18A2, SLC26A5, SLC2A8, SLC5A2, SNX7, TCF7, TEX13B, TH, TNFSF10, UGT2A3

Column: FSN3-13-e70239-s001.xlsx-2-Unnamed_259
Genes (29): ABCG2, ABHD4, APOE, ARL1, CKS1B, CNBP, DHX30, DNAH7, EBF4, FGF6, GAPDH, GCLC, GTF2E1, LYPLA1, NAGS, NCAPG, P2RX1, POTEJ, PPAT, PRKCG, PSME2, PXDNL, RANBP2, RXFP3, STAT1, TPI1, VIPR1, YARS2, ZYX

Column: FSN3-13-e70239-s001.xlsx-2-Unnamed_260
Genes (29): ANAPC5, CFI, CLEC4M, CPLANE2, CRABP1, DRD2, FECH, GPX7, H3-3A, HOXA7, HSD3B1, HSDL2, ICAM1, KLK7, L3HYPDH, LNPEP, MASP2, NCOA3, NTSR2, PDS5B, PGD, PRSS33, PYDC1, RGS10, SIPA1L3, SLC9A4, SOX9, TEP1, YY1

Column: FSN3-13-e70239-s001.xlsx-2-Unnamed_261
Genes (29): ABCB6, AIMP2, ASB4, BDKRB1, C4BPA, CIB3, COX5B, CRTAP, EBF2, ECI2, ENO3, FYN, H4C3, HPR, KIFBP, LIPE, MPO, MYO5B, NPY4R, PGD, PRSS48, SARS2, SCNN1D, SKAP2, STAR, STUB1, TAF5, TSPYL2, UBE2Q2

Column: FSN3-13-e70239-s001.xlsx-2-Unnamed_262
Genes (29): ASAH1, B4GALT1, BANF1, BCHE, CHRNA10, CSNK2A1, FABP3, GPC5, GPX1, GPX4, GTF2E1, H4C3, LACTB, MED26, NAGS, NOS2, PIGA, PMP2, POLB, PPARGC1B, PRPS2, PRSS38, PSMD10, SLF1, SMYD1, TBL1X, VAT1L, ZDHHC2, ZDHHC3

Column: FSN3-13-e70239-s001.xlsx-2-Unnamed_263
Genes (29): ACTN4, ADD3, ADH5, ADRB2, AGRN, AIMP1, CLGN, CYP2J2, FOXH1, GLUL, GNRH2, HPS3, HSP90AA1, KIF5A, KLK3, NTS, P3H2, PLK3, PNLIP, PPP2R3B, PROS1, RFPL2, RPL3, SLC1A6, SLC2A1, SMS, SPTLC3, TMPRSS3, TOP2A

Column: FSN3-13-e70239-s001.xlsx-2-Unnamed_264
Genes (30): ADCY10, ADRA2A, CAPG, CCKBR, CCR9, CSNK1D, CSNK2A2, DCTN6, FBP2, GRHL1, GSK3A, HTR4, LPL, LRRTM4, MPO, MT-ND4, NME2, NMUR2, NRXN1, PI15, RIPK3, RUSC1, SCD, SDC4, SEC61A2, SLC26A11, SLC47A2, SLC6A15, UPRT, VPS36

Column: FSN3-13-e70239-s001.xlsx-2-Unnamed_265
Genes (30): ALPP, AMPH, CHRM3, CTSG, DPM2, GHRHR, GPT2, GTF2E1, GZMM, HSD17B13, IBTK, LTF, NTSR1, OPA3, PIK3CA, PPARD, PRSS8, PSG2, PSMA4, PSMB6, RASL12, SESN2, SIRT7, SLC30A5, SLC7A4, TAS1R2, TDRD15, TNF, UBQLN4, ZNF705B

Column: FSN3-13-e70239-s001.xlsx-2-Unnamed_266
Genes (30): ABHD12, APC, ASPA, ATF6B, BATF, CA3, CFI, CHRNG, COPS5, CORIN, CTRL, DECR1, FOXH1, GPT2, GSTP1, HIRA, HMBS, KARS1, KISS1R, LCT, LGR5, MED16, PRKAA1, PRSS55, RRAS, SAMD9L, SST, TIMP1, TPO, ZP3

Column: FSN3-13-e70239-s001.xlsx-2-Unnamed_267
Genes (30): ABCA12, ADRA2C, ANO6, BMP6, C3, CELA3A, CUTA, CYP26A1, DGAT2, EIF4A1, FABP4, FCSK, GCDH, GNRHR, H2BC21, HAUS3, HSD17B1, IL13, KLK3, LYZ, PPAT, PSMC6, PTPRG, RAD51, RGS12, RIT2, SREBF1, TRH, UNG, ZNF430

Column: FSN3-13-e70239-s001.xlsx-2-Unnamed_268
Genes (29): ACACB, BLK, CA14, CAV3, DCLK1, DEPP1, DHRS13, FGB, GZMB, HSD17B14, ING3, IRX5, ISCA2, MED17, PHOX2A, PNKD, POMGNT2, PRSS58, PSMB1, PSMB4, PTGER3, PUM1, RHOB, RIPK1, TALDO1, TAS2R38, TMPRSS12, TRMT1L, VCP

Column: FSN3-13-e70239-s001.xlsx-2-Unnamed_269
Genes (29): ADRA2C, CARNS1, CCPG1, CNDP2, COL25A1, FABP4, FOS, GATA2, GPR39, GSTM1, HSP90AA1, HTR1E, HTR2C, LEPROTL1, LYN, MYH9, OSBPL11, PIM2, PLA2G7, PRSS54, PSMD4, RXRG, SAR1B, SLC22A9, SUMF2, TMPRSS11B, UBA52, UCP2, XCL2

Column: FSN3-13-e70239-s001.xlsx-2-Unnamed_270
Genes (29): AHNAK, ASAH1, BRMS1, CACNA1H, CDS1, CFL2, CLINT1, CTRB2, DHRS1, DMGDH, EGF, GLI1, GPX8, GUF1, HR, MCM5, METAP2, NCOR2, NUP35, PGM2L1, PLG, PRDM10, PRMT6, RAD54L2, RASSF1, RHOG, SP4, SRPK3, TMEM245

Column: FSN3-13-e70239-s001.xlsx-2-Unnamed_271
Genes (29): ACOX1, ALDH3A2, ATG7, CALR, CRHR2, DPYD, F2, GPR88, MCEE, MEDAG, MIB2, OGDH, PDHA1, PNLIP, PRSS38, RPF1, SLC1A2, SLC1A3, STK10, SYT5, TARS3, TASP1, TESC, TIMD4, TMPRSS11A, TOMM34, UMPS, XPO6, ZNF414

Column: FSN3-13-e70239-s001.xlsx-2-Unnamed_272
Genes (29): ABCG8, ALAS2, AQP10, CA14, CCKBR, CDK1, CHRNA7, DCTN1, DKC1, DNAJC15, EPHA2, FOXH1, GPI, H4C2, ING2, ISOC1, MCHR2, NMU, NPY4R, PFKFB2, PLOD2, PPARGC1A, PRSS55, SCFD1, SI, SLC9C2, SMARCD3, SPRY4, TAT

Column: FSN3-13-e70239-s001.xlsx-2-Unnamed_273
Genes (29): ACO1, ACP2, ADAM9, ADH5, AGBL4, BCO2, CASP9, CKM, CSNK2A1, CYP4A11, DNAJC12, G6PD, GATA4, GUCY2F, HSF2, IAH1, MRM2, NDUFAF1, NGLY1, NQO1, PHGDH, PIM1, PPARGC1B, RPL7, SP110, SREBF1, TMEM138, TNPO2, TRIB3

Column: FSN3-13-e70239-s001.xlsx-2-Unnamed_274
Genes (28): ALDH1A1, ATF2, BDKRB1, CCZ1, CLEC2A, CSTF2, CYP3A43, DPYD, FCGR2B, GSTM2, GZMM, KARS1, KLK11, LRRN1, MASP1, NRTN, PBOV1, PLA2G4A, PLAT, PPA1, RFK, RHBDL3, SIK1, SREBF1, SSH3, TMPRSS2, TNNC1, ZNF331

Column: FSN3-13-e70239-s001.xlsx-2-Unnamed_275
Genes (28): ACOT12, ADRB3, AGT, APOM, BLMH, CREB5, EEPD1, ENTPD5, EVA1A, FAAH2, FECH, FOXN1, GPT, GSK3B, H2AC13, KYAT3, LAMP1, LIN7A, NARS1, PRSS3, PRSS37, PSEN1, PTPN3, RASL11B, TAS2R38, TMPRSS11B, TRAPPC4, TSSK4

Column: FSN3-13-e70239-s001.xlsx-2-Unnamed_276
Genes (29): ABL1, AIRE, AR, BRWD3, C1orf87, CDC42BPA, CELA3A, CFD, CHRNA10, CYP2A7, ENTPD6, GSR, H3-3B, JUN, KLK7, MROH8, PARD3, PDXDC1, PLG, PSMA7, PUM2, SAMM50, SLC35D3, SSTR1, TAAR6, TGIF2-RAB5IF, THBS1, TMPRSS3, XPNPEP2

Column: FSN3-13-e70239-s001.xlsx-2-Unnamed_277
Genes (29): ABL1, ACOT8, CEL, CELA1, CKS1B, CXCL16, CYP2B6, EIF2S1, FGF20, G6PD, GPT, HSPA12A, HSPA5, KCNAB1, MCAT, NCF2, NHERF2, NOCT, PEX19, RHOA, RPS6KB1, SCARB2, SDS, SLC7A10, TBCD, TMPRSS11A, TPM3, UROD, ZFAND3

Column: FSN3-13-e70239-s001.xlsx-2-Unnamed_278
Genes (29): ABCB4, ABHD3, ACSM1, C17orf58, C3, DBT, FEN1, IL1B, KLK1, KRT71, LMX1B, LPL, MARK3, MOGS, MSTO1, MYH4, OBSCN, OPN1SW, PDHX, PGC, RARS1, RFK, SLC1A5, SSH3, TMPRSS3, TRPA1, UQCRC2, WNT6, WNT7A

Column: FSN3-13-e70239-s001.xlsx-2-Unnamed_279
Genes (29): ACOT6, ACY1, ADRA1B, AOX1, C10orf90, CALM2, CXCL8, CYP4A11, DGAT2L6, DRD4, EIF4A2, GPD2, GPR176, HLA-C, LIMK1, LSM4, MC4R, ME1, MKI67, MTNR1A, PSMD4, RFPL3, RFXANK, SIRT1, SLC6A13, TMPRSS12, TNF, UPP1, ZDHHC23

Column: FSN3-13-e70239-s001.xlsx-2-Unnamed_280
Genes (29): ACOT7, ACSL5, ARL11, BAAT, CDK2, CNKSR2, DCP2, DNMT3B, EXOSC7, FOXO4, GGH, GLP1R, GLT8D1, GRIK1, GSR, HTR4, MSH2, NPY2R, PLSCR1, PRKCA, PRSS54, PTH1R, SCG3, SERPINA10, SLC1A4, SLC25A5, SREBF1, SUPT6H, TPSAB1

Column: FSN3-13-e70239-s001.xlsx-2-Unnamed_281
Genes (29): ABCD4, ACACB, ARL5B, ARRB1, ATAD3B, BMPR2, CASR, F2, FOXB2, G0S2, GLUD1, GPX4, HSP90AA1, KIF16B, LEP, MAMDC2, MANBA, MMACHC, NFYA, NPEPPS, PKLR, PON1, PRKG2, PRSS21, PTPRZ1, RIPK2, SAG, ZDHHC17, ZNF557

Column: FSN3-13-e70239-s001.xlsx-2-Unnamed_282
Genes (29): ACCSL, ACOT1, ACTA1, APOE, BAHD1, BCKDHB, BCOR, BRF1, CHKA, CTSG, CXCL8, DUSP12, GALNT1, GLP2R, GZMK, HMOX1, HPR, KCNAB3, LONP2, MLKL, PGPEP1L, PSMB6, RAC1, SLC23A1, SLC7A5, SLCO1A2, TRPM3, TUBA1A, UBA52

Column: FSN3-13-e70239-s001.xlsx-2-Unnamed_283
Genes (28): ABHD10, ACOX1, ADO, CCNC, CFB, CHEK2, CMA1, CYP2U1, ELF4, FOXF2, FOXO4, H3-4, HSPA5, IL4, MT-ND3, NMNAT2, PFKL, PHF6, PSMB7, PYGM, RNF5, RTN4IP1, SHH, SLC12A4, SLC27A4, TAAR5, TPI1, VDR

Column: FSN3-13-e70239-s001.xlsx-2-Unnamed_284
Genes (29): AASDHPPT, ACO1, ARL6, B2M, BATF3, CHRNB4, CXCR3, CYP2J2, DBN1, EGFR, FKBP1C, GLI3, GPC5, GPX2, GSTZ1, HECW1, HSD17B12, LIPK, METTL21C, MT-CO1, NARS1, NDC80, PTGS2, PTRH1, SDHB, SLC5A7, STX1B, UCP1, VMP1

Column: FSN3-13-e70239-s001.xlsx-2-Unnamed_285
Genes (29): ACO1, AGRN, ALDOC, AQP9, ARSH, ATP1A2, CSNK1A1, DRD4, EED, FAAH, FOXF2, GGPS1, GPT, HEXA, IGDCC4, KIR3DL1, MT-ND5, NCF1, NMUR2, NPS, OPN4, P2RY1, PRKCG, QTGAL, RIOK3, SLC6A1, STX3, TGFB1, TIA1

Column: FSN3-13-e70239-s001.xlsx-2-Unnamed_286
Genes (29): ACOT2, CCKAR, CDK17, CLEC2B, CMA1, CUTC, CYP4V2, DLD, GAPDH, GLO1, GPHN, GPR26, GUCY2C, MANBA, MBTPS1, MNT, MZF1, NR1H2, PLA2G4E, PLAT, PRKAA2, PRSS33, PSMD12, RAB40AL, SLC30A10, SLC30A8, TPP1, UBA52, VIPR2

Column: FSN3-13-e70239-s001.xlsx-2-Unnamed_287
Genes (27): ACP2, ARF5, ATP6V1B1, CA4, CDH2, CHEK1, CLEC6A, DSTN, F3, FGF8, GALR3, GPX7, IFIT2, IGFBP2, KCNIP2, KLK1, KRT71, MRPL2, NAGA, PRSS58, SERPINB9, SHMT1, SLC1A1, TNNT3, TPSAB1, TRH, YARS2

Column: FSN3-13-e70239-s001.xlsx-2-Unnamed_288
Genes (27): AXIN1, CD68, CDC14B, CMA1, CX3CL1, CYP17A1, DECR1, HHEX, IQCB1, KRT71, KYNU, MC5R, MMP2, NTSR1, PGK2, POLG, PPM1A, PPP5C, RBP1, RTL1, SLC7A9, SSX3, STAT1, TOMM34, TXNDC16, UCN2, UGDH

Column: FSN3-13-e70239-s001.xlsx-2-Unnamed_289
Genes (28): ABHD12, ATP2B4, BCO2, BHMT2, BLMH, CDK5RAP1, CFI, CHD2, CIB2, CPAP, CYP17A1, H4C2, HPR, KCNAB3, LCK, LIPJ, MARS2, MLN, NDUFA1, OXSM, PPP2CB, PPP3CA, ROCK1, SCD, SIRT7, SLC13A3, UBE2J2, VWF

Column: FSN3-13-e70239-s001.xlsx-2-Unnamed_290
Genes (27): ACR, ADHFE1, ALDOB, BCHE, BUB3, CD80, CHRNA6, EDF1, FGF10, HSPA1A, MASP1, MITF, MYO7A, PGP, PKLR, PXDNL, RAB5A, RGL1, RNPEP, SLC9B1, SOD1, SSTR4, THBS3, TPP2, TPX2, UGDH, XPNPEP2

Column: FSN3-13-e70239-s001.xlsx-2-Unnamed_291
Genes (28): ACTC1, ARL1, ASNSD1, CCR2, EVPL, GMPR, H2AC12, HMOX1, HSD17B1, HSPBAP1, IFNG, IRF8, ITK, JAG1, KNG1, MCL1, MT-ND4, NFYC, NHP2, NTN5, PCDHB10, PDHA1, PGP, SMARCA5, TRMT1L, UGT2B11, USP32, ZBTB2

Column: FSN3-13-e70239-s001.xlsx-2-Unnamed_292
Genes (28): BCHE, CRP, DCAF1, DIABLO, EFNA4-EFNA3, EIF2AK3, FABP4, FDPS, GCDH, GPX2, HSF1, KLHL27, KLK3, LIMA1, LIPN, MC4R, MEOX2, MMD, MT-ND2, NDUFV1, PDE6D, PGLYRP2, PYGM, SLC6A15, TLK1, TMEM245, TOMM70, ZFAND4

Column: FSN3-13-e70239-s001.xlsx-2-Unnamed_293
Genes (28): ABCG5, AOC3, ARF5, ATP5F1B, CCNF, CDC25B, CLCN5, CPT1A, CXCR3, DERL1, DLD, FYN, GOT1, HK3, IAH1, IL10, ITGAV, KCNK3, KLK11, KMO, MYL7, PRKAG2, PRSS48, SLC38A2, SLC9A3, SRMS, TEX9, TMPRSS15

Column: FSN3-13-e70239-s001.xlsx-2-Unnamed_294
Genes (27): ABCB11, ACSS3, AGO1, AIFM3, BRCA2, DHDH, GMPS, GPR148, GSK3A, GZMM, HAT1, HNMT, LAMP1, METTL27, PGA5, PLA2G12A, PLK1, PNKD, PRKCH, TARS2, THAP10, TP53, TRAPPC6A, TSSK2, UCP3, UGT2B10, ZSWIM2

Column: FSN3-13-e70239-s001.xlsx-2-Unnamed_295
Genes (26): ACOT8, AGT, ANGEL1, CD69, CELA3A, CSK, CSNK2A1, EHHADH, FADS1, FAM3D, FKBP6, HTR3A, INPP5B, LNPEP, MSH4, MT-ND5, NUBPL, OSBPL8, PLSCR1, PRKCG, PRSS8, PSMB6, RPS6KA2, SERPINC1, SLC7A1, SRPX2

Column: FSN3-13-e70239-s001.xlsx-2-Unnamed_296
Genes (27): ACSBG1, ADD3, ADK, AIM2, CNDP2, COL6A1, COMT, CORIN, COX15, DIAPH2, ERRFI1, FAM9B, FMO2, GPR119, HEXB, KLRG2, MMUT, MT-ND2, PGLS, PRSS21, PRSS3, PRSS33, PSD4, SLC25A4, SLC34A2, SOD1, UBE2M

Column: FSN3-13-e70239-s001.xlsx-2-Unnamed_297
Genes (26): ACOT4, ATP5MF, C5, CA4, CKM, CYP4A22, EXOSC9, FNTB, GPR62, HTR5A, IRAK3, LEP, MED14, MEIS2, MOCOS, NCBP2, NTS, PLAAT3, PPIAL4D, PPP2CA, RGS11, SPI1, TBPL1, TECR, TRIML2, VPS33A

Column: FSN3-13-e70239-s001.xlsx-2-Unnamed_298
Genes (26): ACOT7, ACTC1, ADD3, ANXA5, AVPR1A, CELA1, DSC1, FGD1, FGF6, FTH1, H2BC5, HTR5A, IFIT5, MAP3K9, MED9, MGAM, NT5E, NTRK1, PFN2, POU5F1, PROK2, RERGL, SDC4, TDRD7, TMPRSS12, UBA52

Column: FSN3-13-e70239-s001.xlsx-2-Unnamed_299
Genes (27): ABHD11, ACTR3C, AEBP2, AGT, ALDH1A2, CAD, CNGB1, CYP2F1, DCP2, EIF2AK3, FBXW7, GABRA4, GAPDH, GSK3B, GSR, HP1BP3, HTR7, KRAS, NEFM, NOS2, PCDHA2, PDCD5, PRNP, PRPS2, PTGS1, RGS18, SLC30A2

Column: FSN3-13-e70239-s001.xlsx-2-Unnamed_300
Genes (25): ACOT6, CRISPLD1, CSF1R, CYBA, DPYD, EBF3, ERCC1, GZMK, HUS1, KLF8, LPA, MT-CYB, MYO5A, OLAH, PCDHGB6, PFKM, PIH1D2, PLA2G12B, POLE2, POTEF, PSMA8, RHPN2, RIPK2, SLC26A6, TPPP

Column: FSN3-13-e70239-s001.xlsx-2-Unnamed_301
Genes (26): ALDH5A1, APOE, CA5A, CD4, CDH17, CFB, CLK3, CRYM, CX3CL1, F10, FTL, FZD8, GATA5, HACE1, HPCAL4, HSP90AA1, KDR, PIKFYVE, PRSS8, SAG, SKIC2, SLC22A6, SLC9A5, STAT6, TAS2R40, XCL1

Column: FSN3-13-e70239-s001.xlsx-2-Unnamed_302
Genes (26): ABCB11, AFP, ANXA2, ATF7-NPFF, BIRC5, CASP6, CCNC, ESD, FOXK1, FOXQ1, GEM, GLTP, HTR3D, KIT, KLK12, LRRK2, MGAT2, NAA11, PAK2, PSMD11, SCGB1A1, SHMT1, SLC9A6, SOD3, SORT1, ZDHHC21

Column: FSN3-13-e70239-s001.xlsx-2-Unnamed_303
Genes (26): ABCF1, ACR, ALDH1A1, CACNA1G, CANX, CPA6, CTSA, CYB5R4, CYP2C9, DECR1, FGF10, GLS2, HDAC8, HRH1, KLC1, LRP5, MED1, MYL1, PDP1, PGS1, PPCDC, RCL1, RGS4, SLAMF1, UGT1A10, VAPB

Column: FSN3-13-e70239-s001.xlsx-2-Unnamed_304
Genes (26): ABL1, ADCY6, AFP, ALDH1A1, AOX1, GALR2, GBP1, GPR78, GRK1, HLA-B, MED13L, NDUFB11, NDUFS6, OPA3, PLAC8L1, RAB11A, RUNX1, SDC2, SDHB, STAT3, TARS3, TMLHE, TMPRSS15, TNFRSF11B, TPP2, TSC1

Column: FSN3-13-e70239-s001.xlsx-2-Unnamed_305
Genes (26): ACSM5, BCHE, CHD2, COQ8B, CTRB1, DSG1, EPHA6, GOT1, GUCY2D, LSM2, MAP1LC3A, PAH, PCDHGA3, PLAU, PRMT7, PRSS58, PTK2, RPE, SAMD9, SAT1, SLC26A1, TACR2, TXN, TYRP1, UGT1A9, USF2

Column: FSN3-13-e70239-s001.xlsx-2-Unnamed_306
Genes (26): AHCYL1, AKR7A3, BLMH, CCL25, CUBN, EEFSEC, GNA15, KLF11, LIPM, MMAB, MMP3, MRPL3, MST1R, NDST4, NTN1, OGG1, PAH, PEMT, PPA1, PPIL4, PSMD5, RPS6, RTCA, TAAR1, TACR1, VPS33A

Column: FSN3-13-e70239-s001.xlsx-2-Unnamed_307
Genes (25): ACE, ASB9, B4GALT6, CCNA2, CPT2, DERL1, EDNRB, EEF1G, ERG28, HAL, MCM4, NTNG2, PEX11A, PFKFB2, PRKN, PRSS36, PSMB2, PSMC6, PTPN11, RAP2A, SLC15A1, SLC2A3, TAS2R9, THAP1, ZNF571

Column: FSN3-13-e70239-s001.xlsx-2-Unnamed_308
Genes (26): ACYP2, ARHGEF6, BBS2, CDH1, CXCL12, CYC1, DHRS4L2, F2RL1, FOXN4, FUZ, GRAMD2B, IL17A, KDR, MCAT, MED25, MT1E, OPN4, PMPCB, PNPO, PSMA5, SCGN, SLC13A2, SLC3A2, ST14, UCK2, UQCRFS1

Column: FSN3-13-e70239-s001.xlsx-2-Unnamed_309
Genes (26): CRP, EIF4A1, EIF5B, GNL3L, GUSB, HMMR, INSRR, KLK11, KLK8, LONP1, MASP2, MCCC1, MMUT, MT-CO1, MYO1F, NARS2, NCF2, NPFF, OLR1, OMG, PPP3CB, PTGER2, TGM1, TNFSF10, TOP2A, TOX

Column: FSN3-13-e70239-s001.xlsx-2-Unnamed_310
Genes (26): AASDHPPT, ALOX12B, ASB6, CDC6, FKBP1B, GCLC, GPX3, GTF2A2, GZMA, HUNK, IL19, KIF26B, KLK12, MDH1B, NMRK1, PKM, PRSS1, PRSS3, PRTN3, PTGIR, PTPN23, SORT1, TGFB1, TMEM65, TUBB2A, XPNPEP1

Column: FSN3-13-e70239-s001.xlsx-2-Unnamed_311
Genes (26): ACOT2, ATRNL1, CELA1, DNAH8, DUSP15, EEF2, F2RL3, FPGS, GAPDH, GJB4, H2BC12, INTS9, ITGB1BP2, KLK1, LMNA, LNPEP, MRPS7, MYL9, NPBWR1, PLAU, PVR, RANBP10, REM1, TLR4, UMPS, ZNF354B

Column: FSN3-13-e70239-s001.xlsx-2-Unnamed_312
Genes (26): AIM2, AK7, ATP6V1A, BCHE, CYP11A1, DHCR7, ERBB2, F2, F7, GPAM, GPI, GRPEL1, GSR, H2AC17, KAT8, MAP2K2, MOCS1, NPR1, P2RY10, PNPLA6, RBP5, RDH14, SLC18A2, SPICE1, STYX, TUBAL3

Column: FSN3-13-e70239-s001.xlsx-2-Unnamed_313
Genes (25): ARRDC3, CHMP4A, CTRL, DHRS7, FKBP14, GPX4, HRH4, ITK, KLK2, MEIS2, MMP9, NDUFAF2, NMB, OBSCN, PCBP2, PGGHG, PIK3CA, PPM1L, PUSL1, RAD51, RARS1, RDH5, RHOC, SPOPL, TRMT9B

Column: FSN3-13-e70239-s001.xlsx-2-Unnamed_314
Genes (24): ACOT2, AGBL3, CBR4, CHRNA5, CMA1, CYP2C9, CYP2D6, CYP46A1, FOXD4L1, GLRB, GPX1, HDAC3, LRGUK, MARCHF6, MT-ND1, MYH8, NAT8, ODC1, OPRK1, PPCDC, PRSS36, RBP2, SEMA4C, TSPYL2

Column: FSN3-13-e70239-s001.xlsx-2-Unnamed_315
Genes (24): ABCG1, ADCY6, ADRA1A, C4BPB, CASP3, CCN2, CELA2A, CPT2, DMC1, EFCAB11, ERAP1, FECH, GSC, HEMK2, HMGCLL1, HSPA5, NAALAD2, NTRK2, PDIA3, RAB8A, TGFB1, TTBK2, XDH, ZDHHC22

Column: FSN3-13-e70239-s001.xlsx-2-Unnamed_316
Genes (24): BLK, CALM1, EGFR, FBXO16, GPR45, HEXB, HHIPL1, IMPDH1, LPAR5, NAT2, NUS1, P2RX1, PGA4, PTGIS, RAP2A, SDS, SLC25A37, SLC6A17, SMPD2, ST14, STK17B, TAOK3, TPP2, USP35

Column: FSN3-13-e70239-s001.xlsx-2-Unnamed_317
Genes (22): ABCB4, AMT, ARHGEF25, ASNS, DUSP15, FADS1, FANCD2, GPR37L1, GZMB, GZMK, MC2R, MYH15, NGF, NPR1, OXSM, PCSK5, PLA2G4E, PRKD1, SLC27A4, SMARCD2, SND1, UBA6

Column: FSN3-13-e70239-s001.xlsx-2-Unnamed_318
Genes (24): AANAT, ANGPTL4, CA2, CALM3, CCR5, CDC14B, CDK19, ELP1, FFAR3, GATA6, HDGF, LIPF, LRTOMT, NPBWR2, PER2, PPT2, PRDM10, SLC22A3, SLC9A3, THRA, TNF, WWOX, ZFAND4, ZNF117

Column: FSN3-13-e70239-s001.xlsx-2-Unnamed_319
Genes (23): ACOT4, ACSL3, CFB, CSF1R, CYP27A1, CYP2C8, DIP2C, FADS3, FASN, GSTP1, ITGAE, MMAA, MMUT, MORF4L1, MSX2, OAT, PMM2, POT1, PRG2, RAB1A, SDC3, VAV3, ZNF705D

Column: FSN3-13-e70239-s001.xlsx-2-Unnamed_320
Genes (24): ALDH3A2, ATP9B, AUP1, BCKDHB, BUB3, C8A, CCKAR, CD3G, CTH, FGFR4, FOS, GOT1, GZMA, HSD17B10, IFNA14, LDHA, LPA, NPB, PDF, RHOC, SERPINF2, TGIF1, UHMK1, VPS35

Column: FSN3-13-e70239-s001.xlsx-2-Unnamed_321
Genes (23): ACBD7, COASY, CROT, CYP39A1, F7, GRK2, GSTP1, IFNG, KLHL5, LOC102724197, MKX, NR3C1, OGT, OPRL1, PPP3CA, PRKACB, PRKCA, RNF186, SLC17A6, TBXAS1, TRPM7, UBA7, VPS37B

Column: FSN3-13-e70239-s001.xlsx-2-Unnamed_322
Genes (24): AVPR1B, BCKDHB, BTBD2, CHRNG, COIL, CYCS, EED, GRM5, HCCS, IL10, METTL27, PGM2, PNPLA6, PRSS48, PSMC4, RABGGTB, RAD23B, SCARB1, SERPINB4, SLC1A4, SPEG, SYT11, TUBA1C, UCP2

Column: FSN3-13-e70239-s001.xlsx-2-Unnamed_323
Genes (24): CPSF3, CYP3A4, ENTPD7, GSTM1, H2AC14, HPCA, KIRREL1, KLRC4, MAN1A1, MED18, MRPL24, NUDT11, OR51E2, PMCH, SEC22A, SLC16A10, SLC25A20, TEAD4, TGFB1, TP53, TRAPPC3L, TSHB, TUBA8, YBX1

Column: FSN3-13-e70239-s001.xlsx-2-Unnamed_324
Genes (24): ACR, ALS2, ATP4A, CCND1, COG5, CWH43, FRZB, GPR68, H2BW2, KLK2, MAP1LC3C, MED11, MT-CO1, NSUN6, PDE6G, PDLIM7, PITRM1, PKDCC, RGS7, RHO, TRPA1, TUBA4A, TXNL4B, UTS2

Column: FSN3-13-e70239-s001.xlsx-2-Unnamed_325
Genes (24): ACSM3, AKT2, ALDOB, ATP6V0D1, BAG5, BCO1, CEP78, CHD6, CISD1, CORIN, CTRB2, DNAJC27, DNASE2, FES, GPR65, IVNS1ABP, LIPA, MYBL2, NMT2, PHB2, PKNOX1, RASEF, SMS, TNNT1

Column: FSN3-13-e70239-s001.xlsx-2-Unnamed_326
Genes (24): APOC3, AR, CA2, CCNB1, CFLAR, COL9A2, CPS1, FGF2, FOSL1, GPR101, HM13, LNPEP, MS4A6E, MST1, MYLK4, NPHS1, PPP3CB, PRSS1, PSMD5, SPOCD1, SRM, TMPRSS15, TP53RK, ZNF605

Column: FSN3-13-e70239-s001.xlsx-2-Unnamed_327
Genes (22): ACO1, ALDH7A1, CALM2, CXCL8, CYP11A1, FZD6, GLMN, H2AC12, HP, IRX6, KDM1B, KLK7, LIPA, MRM3, NCOA3, NDUFS1, OSBP2, PRSS38, RIMKLA, SMCP, UCHL1, UHMK1

Column: FSN3-13-e70239-s001.xlsx-2-Unnamed_328
Genes (23): ADH5, APOA2, CARD11, DCLK2, DNTT, ERMN, KBTBD8, LALBA, LIF, MYH7B, NOL11, OPN5, P4HTM, PPP4C, PSMA6, PSMC6, SERPINE1, STAT5A, TGFB3, TNNC2, TUBB3, XDH, YARS1

Column: FSN3-13-e70239-s001.xlsx-2-Unnamed_329
Genes (23): ABL2, APOE, CDHR5, CDS2, EFNA3, EHHADH, EPO, ESD, FAIM2, GLI1, GPR173, IGSF22, LIPE, NRAS, PANX1, PIK3CA, PRMT7, RFPL4AL1, SLC3A2, SLC5A8, TFRC, TLR4, ZNG1E

Column: FSN3-13-e70239-s001.xlsx-2-Unnamed_330
Genes (23): ACAT1, ACOT4, ADCY10, BAAT, CCAR1, CNOT2, GNAI2, GSTK1, HTR1A, IRS1, KMT2A, MED26, MNX1, NDUFS6, NUP188, PCK2, PLIN2, PPP2CB, RIOK1, ROR1, RPL8, TBC1D4, TNF

Column: FSN3-13-e70239-s001.xlsx-2-Unnamed_331
Genes (23): ABCA4, AURKA, BOLA3, CCR3, CD209, E2F3, FDX2, FOXD4L3, GIP, GPR162, HGF, INSRR, ISX, ITGB1BP2, OAT, PEMT, RAB2B, SAG, SLC7A4, SYNGAP1, TAF3, TNFRSF25, ZNF25

Column: FSN3-13-e70239-s001.xlsx-2-Unnamed_332
Genes (23): ADA, ADGRL4, B2M, BATF2, BCL2A1, BMP2, CAMK2G, CTCF, DECR1, FGFR1, FOXR2, GATA5, GLUL, GPC2, HRH3, MIOX, MON1A, NCS1, NR1I2, OPRK1, SELE, SRPRA, TMPRSS3

Column: FSN3-13-e70239-s001.xlsx-2-Unnamed_333
Genes (23): ABCA1, CABP7, CTSF, CYCS, CYP26B1, DMGDH, DUSP6, FGF7, GPX2, HPS3, INSIG2, LOXL1, MED15, MYO5B, PLA2G6, PPP5C, RAB6A, RAD23B, SLC23A1, SLC9A1, TAS2R39, TGM4, TRA2A

Column: FSN3-13-e70239-s001.xlsx-2-Unnamed_334
Genes (23): AANAT, ALPP, AS3MT, ATP5F1D, BSX, EDNRB, FANCD2OS, GLRA2, HMOX1, HNF4A, IL4, IRAK2, KLK12, LRTOMT, MACROH2A1, MT-ND4, NPBWR2, PPP3CA, PRSS27, THOC3, TUBB4B, UBL4B, ZNF260

Column: FSN3-13-e70239-s001.xlsx-2-Unnamed_335
Genes (22): ABCA5, ACAD8, ACTR1B, ACY1, ALDH1B1, CCNG1, CPA6, CYP2C9, CYP2S1, ENTPD3, ESD, F11, FLT1, GCGR, GNG8, GRHL1, GZMB, MT-ND2, MYH9, PCBP2, PRKAA2, TRIM63

Column: FSN3-13-e70239-s001.xlsx-2-Unnamed_336
Genes (23): AK9, CTRB2, CXCL2, ETF1, EYA1, GPR142, KIF3C, MAPK3, MAPK7, MED16, MIEN1, MPO, MRPL1, MTMR4, NDUFS3, NMNAT3, NOTCH1, OAS3, PGAP2, PSMD5, RAI1, SYP, TRMT61A

Column: FSN3-13-e70239-s001.xlsx-2-Unnamed_337
Genes (22): ALDH5A1, ALDH6A1, ATM, CFI, FABP5, FLT1, FUS, GALR3, GPX8, INHBA, JAK1, KIRREL3, KMO, LRP8, PRSS38, PRSS53, PSMC6, RPE65, RUFY1, SLC20A1, TARDBP, VDR

Column: FSN3-13-e70239-s001.xlsx-2-Unnamed_338
Genes (23): AGO4, ATP8A1, CYP3A4, CYTIP, DCLK1, EDF1, EEF1E1, EPHB3, FGFR4, FTCD, HTR2C, MED13, NTSR1, PDIA3, POC1B, POLQ, SH3BGRL, SLC3A2, SOD1, TRIM23, TRIM47, UCK2, VLDLR

Column: FSN3-13-e70239-s001.xlsx-2-Unnamed_339
Genes (23): ACOT2, ACTC1, ALAS2, GNMT, GPR22, GRK1, GXYLT1, HRH2, IGDCC3, JAK2, MED7, MIOX, PLAU, PLEKHA1, RHO, SLC1A2, TAS2R16, TBK1, TH, TMPRSS12, TRMT9B, TTC21A, ZNF577

Column: FSN3-13-e70239-s001.xlsx-2-Unnamed_340
Genes (23): ADH4, AIM2, AQP1, ARL5A, CASP6, CCL21, CNDP2, CXCL16, CYCS, FGFR2, FOXA1, FXN, GABRE, LDHAL6A, MED4, PPBP, PPIL6, PRSS48, PTGS1, RNF34, ROCK2, RPL8, SCARB1

Column: FSN3-13-e70239-s001.xlsx-2-Unnamed_341
Genes (23): ASCL1, ASPHD2, BHMT, BRSK1, CD4, CDK5, CORIN, FAS, FECH, GNA15, H2BC18, HSD17B11, LPA, MRTO4, NHLRC4, NMRK1, P2RX3, PRSS54, PSMC4, SELP, SERPINB5, TSSK1B, ZNF705G

Column: FSN3-13-e70239-s001.xlsx-2-Unnamed_342
Genes (23): ANKRD1, ATG7, AXL, BAX, CA2, CYP27B1, GFER, GPLD1, GTF2A2, IMMT, KANK3, MAP3K20, MDFI, MST1, NUDT6, POLB, POLE, PRSS36, PSMD3, RNASEH1, TP53, TXN, VPS4A

Column: FSN3-13-e70239-s001.xlsx-2-Unnamed_343
Genes (23): ACTL10, AK2, CACNB4, CAD, CSNK1A1L, CYP2U1, DHDDS, DLX1, DLX2, ERMP1, GBF1, GPR150, HAL, IDI1, KLF17, KLK3, PCDHGA10, PSEN2, RAF1, SLC25A20, TJP2, TP53, TPH1

Column: FSN3-13-e70239-s001.xlsx-2-Unnamed_344
Genes (22): ABHD14A, ACAA2, AGBL4, ALDH16A1, CAPS2, CNR2, CPLANE2, DCTN1, F2, FANCL, FGF2, KDM1B, LRP1, MROH9, MT-CYB, NDUFAF3, NIN, OPN1LW, RXRA, ST14, TAS2R38, TMPRSS3

Column: FSN3-13-e70239-s001.xlsx-2-Unnamed_345
Genes (22): ADH4, ATP8A2, B4GALT7, CDIPT, CEL, CHEK2, COASY, CRHR1, CTSG, DHRS7B, F2, GRM3, GSN, LIG1, NAA50, PDIA3, PNMA8B, PSMC5, RAC1, SMARCD3, TMEM53, TPO

Column: FSN3-13-e70239-s001.xlsx-2-Unnamed_346
Genes (22): ANO6, APOE, CHRM3, DECR1, ECD, ERP44, FGFR3, GZMA, H1-0, HTR6, IL2RA, MT-ND5, PHYKPL, PSMB10, RAB6B, RAC1, RHOBTB3, RPL18, SLC1A5, STARD3, TAB1, TK1
